Paper: PMC7967036
Gene lists read by software from the paper's tables and supplementary files (Rummagene). Names were converted to human gene symbols, whatever the organism studied; row order is not kept.

Column: fmolb-08-625470.nxml--Gene
Caption: the training group, 20 genes were correlated with CESC patient survival (p < 0.05) (**Table 2**)  Identification of 20 immune-related prognostic genes by univariate Cox regression analysis. HR, hazard ratio; CI, Confidence intervalTRBV28TRBC2CD3ECD3DLCKTRACIGKCIL10RACD79ACCL5ITGB2CD48TNFSF13BCCR5TYROBPCD86PTPRCITGALCD8AFCER1G
Genes (17): ITGAL LCK TNFSF13B CCL5 CD3E TYROBP ITGB2 CD79A CCR5 CD3D IL10RA CD48 CD86 PTPRC FCER1G CD8A NCOR2
